Gene lists read by software from the paper's tables and supplementary files (Rummagene). Names were converted to human gene symbols, whatever the organism studied; row order is not kept.

Genes (5): GAPDH MAPT PFKFB4 SMS UCK2
Column: 432_2024_5849_MOESM1_ESM.docx-0-Genes

Paper: PMC11186947
